Paper: PMC7003279
Gene lists read by software from the paper's tables and supplementary files (Rummagene). Names were converted to human gene symbols, whatever the organism studied; row order is not kept.

Column: BMRI2020-3030793.nxml--Gene
Caption: As shown in Figure 3 and Tables 5 and **6**  Multiples of differential co-downregulation protein content in urine during exercise-induced immunosuppressionIGKCAPOHLRG1IGLV3-21IGLV4-69IGLV2-18SCUBE2CD55UMOD
Genes (5): APOH, CD55, LRG1, SCUBE2, UMOD
